Paper: PMC4367811
Gene lists read by software from the paper's tables and supplementary files (Rummagene). Names were converted to human gene symbols, whatever the organism studied; row order is not kept.

Column: v1.xml-Table_1-Unnamed_0
Genes (29): COBLL1, NRAS, BRAF, SNX25, WHR1, PARD3, BBS9, SEC31A, OPN3, AJUBA, KMT2C, NOTCH2, RAC1, CDKN2A, RBM46, FAT1, DCLRE1A, ZNF644, PEG10, FBXO21, RASA1, PIK3CA, DCLK1, NFE2L2, CASP8, KMT2D, HRAS, TP53, NOTCH1
